Paper: PMC9618568 (part 18 of 47)
Source: Rummagene, which extracts columns of genes from supplementary tables. Genes are given as human symbols even where the study used another organism, and not in the table's order.

Column: 41467_2022_34255_MOESM7_ESM.xlsx-PT3-gene
Caption: based on unsupervised clustering and gene activities of lineage markers (Fig. 2b–d, Supplementary Data **4**)  Supplementary Data 4
Genes (721): CMTM7, COL22A1, SH2D5, ARHGAP27, ANPEP, CLU, FAAP20, KCP, CLDN3, EFEMP2, PDK4, ACOT9, SLFN5, NR2F1, ALDH3B1, WDR1, BTBD16, TMEM86A, ETS1, TUFT1, NEDD9, RAVER2, ARHGAP10, RARA, BACE2, WWC1, FAM53B, RBX1, IL32, NFIA, PSMG4, NFKB2, ESRP1, CDKAL1, SLC22A2, MAL, CHRNE, PRICKLE2, TLL1, NXNL2, PXN, PPP1R14C, CAMTA1, SLC19A1, TRABD, CELSR1, TUB, TMEM200A, PDGFA, RNF207, ADAM12, ACAT1, TLN2, CARD10, SUFU, SPRY4, LRRK2, CARHSP1, MGRN1, POR, PRKN, SLC43A2, DAGLA, PAPPA, PPL, NRG3, H2BC5, INPP5A, SERTAD4, ATXN7L1, SLC41A2, TACC2, CMIP, LIF, GPER1, SNX9, RILP, SLC13A2, SLC6A13, ABCC6, FMN1, DNM2, AMN, EDN1, ABLIM3, MIOX, PTH1R, RGS3, PFKL, NUAK1, PLA2G6, CERK, BNC2, STK11, AIF1L, ANKRD9, ABCC3, TMEM213, FBP2, ERRFI1, SHANK2, CDHR3, HS1BP3, PRICKLE1, TCF7L1, SPNS3, ACSS1, SEC61B, SLC6A12, GPR37L1, TJP2, C16orf96, PKDCC, CACNA1G, ARHGAP22, MYO10, RECQL5, FGF9, KRT80, MYOM3, KLHDC7B, INO80D, B3GLCT, PAQR5, PIK3CD, SOX4, NANOS3, IFT81, HSF1, DDAH1, TSPAN9, SDC1, PALM2AKAP2, RAB20, DRAM1, EPHB3, ATOH8, PHYHIPL, SNN, PDE10A, P4HA2, C1orf210, CBX7, ACADL, SARDH, MRPS23, SHISA3, SLC2A1, PARM1, SLC22A11, NFKBIA, RAI1, ADGRG6, IRX3, INF2, RASGRP1, TEAD4, OSM, SMYD2, DTX4, SPAAR, SLC35D4, ZSWIM4, ULK1, TPCN1, UNC5CL, NCOR2, FAM222A, TMEM176A, BMP2, KIAA1671, ELL, TRIM15, GSDMD, AGBL4, KRT7, ORAI2, ASB13, CNTN4, CRYAB, ARPC1B, PIM1, TENM3, MICAL3, PDZK1IP1, DENND1C, NRP1, S100A2, PGAP4, WDR81, SAMD4A, DNAH5, RNF150, ABCC4, AK4, MYH9, DDC, RAP1GAP, NPAS2, RASGEF1B, RSPH1, SH2B3, ESRRG, HEXB, PDE4D, ASB6, SLC28A1, GPRIN2, BACH2, AKAP13, MGLL, SIL1, GGACT, LRRN4, FOXQ1, PLLP, HNF4G, NT5E, PGAP6, SREBF1, SSH3, FHOD3, CITED4, TNFAIP2, PLEC, CEACAM16, ZZEF1, CAVIN1, PCK1, IWS1, SLC7A8, LRP2, TRAF3, PNKD, PLEKHA2, DNAJC11, ABCA2, FOXJ1, CAP2, HSPB7, FGFR2, IGF1R, MGAT3, SLC26A2, GTF2IRD1, BIN1, ITPKB, PIK3AP1, RNF24, JAK1, RPL3, SLC39A14, PRKAR1B, RAB11FIP5, NFIC, SPC24, ITGB3, SSTR1, PHLDB1, ELF3, AJAP1, GLIS1, DEPTOR, CA12, SLCO3A1, RGL1, CREB5, TMEM200B, ZNF467, GALNT9, RGS12, GPR146, TNS3, ACBD3, LMX1B, LAMA5, CABLES1, RHOU, CA5A, MNMIP1, NLGN1, PACSIN3, MEX3A, ENTPD2, PTPRJ, PDGFB, TEX44, NEK6, DNAJB12, TXN2, DOCK8, NRARP, CUX1, EPHA7, BCL3, SCO2, HOXD8, PRR15, PGAP3, PLEKHG3, EPB41L2, SLC25A42, IRX5, SEMA4A, CELSR2, RNF216, OCIAD2, TGFBI, CDH2, KCNIP3, ATP6V0D1, SLC7A7, SATB2, HNF4A, PARD3, TNS1, C1QTNF6, ATP6V0E2, SLC16A7, ACLY, STBD1, TPM1, NKAIN4, TBC1D14, NR4A1, CACNA1D, ARID1A, SLC2A9, SRL, PLEKHA6, TMEM51, WAPL, NFKBIE, FAM131C, CYP24A1, SLC48A1, HOXB2, TFRC, CNKSR3, TLE1, SH3TC2, SLC6A19, PECR, CCDC85C, FGD2, TUBA4B, NEDD4, METTL27, NEDD4L, RHBDF2, IDH2, CACNA1H, PLAAT4, TTC7B, HSPB8, TENM2, CNTD1, SOX9, SLC41A1, TINAGL1, ACADVL, BSG, ABTB3, MECOM, CHST11, KMT5B, TRIM67, DACT2, LOXL4, EFNA5, MAMLD1, ATP8B3, KLHL29, SEL1L3, LONRF3, CDC42EP1, ZFAT, DERL3, SHH, PRRG1, LBH, ASAP2, REXO1, ACTN1, LLGL2, CAMK2G, TFCP2L1, HDAC4, DAB2IP, PHLDB2, SIM1, GPR137B, CTSD, ADAMTS3, SKI, EIF4G1, VMP1, HAAO, UQCRHL, FIGN, MYC, PDXK, PIBF1, NHSL3, PDK2, TRAP1, REC8, FOXP2, TK2, PTGER3, HOXB3, MORN1, TRPA1, SERPINA3, CMTM4, CSF1, ZNF703, CLCNKB, FUT4, CLSTN1, CIT, MACC1, RAB39A, TNFRSF14, PPFIA3, SPON2, TNIK, EEIG1, EVC, DUSP8, SIRPA, SNAP25, MRGPRF, LRP5, ZFP36L1, ZYX, BHLHE41, RASSF4, LDLR, GGT1, NID1, STXBP6, MSI2, RAP1GAP2, SLC35F6, GAS1, TRAF2, WIPF3, PTK6, STAT5A, AOPEP, BCR, ERGIC1, ATP1B1, SLC16A9, SHARPIN, TMEM219, BAIAP2, ADCY9, ANKRD33B, IQCE, BNIP3L, SERPINF2, BMP1, SMARCD3, CGNL1, UGT1A7, TYK2, TMEM72, RASEF, WFDC2, PGA3, HPCAL1, DNAJB5, SLC25A6, MTMR11, CXCL14, CLDN4, FYN, PPP1R26, SPATA18, TMEM229B, HMOX1, SHTN1, USH1C, STK32B, SCARB2, VIM, SCNN1A, TMEM178B, SELENBP1, GPR176, SLC9A3, MYRF, KCNQ1, FAM13A, KCNS3, RPTOR, LSM3, VAMP5, STX1B, TNFSF4, FAM163A, SEMA6A, ANXA2, ST3GAL4, CLMN, MB21D2, UGT2B7, RETREG1, PCDH1, SLC44A4, MTHFD1L, L3MBTL4, NEURL3, PAPLN, SLC26A9, TBC1D22A, KLF10, OCA2, KLF13, NHLRC4, SLC17A1, AKT2, CYBA, SEMA3F, JARID2, FUT6, NFIB, SEPTIN9, TMEM161A, IL17RB, IGFBP4, PRUNE2, SH3GL1, PPARG, SLC27A2, TRAM2, TLE3, NNT, RNF10, EPS15L1, MED15, MCTP2, SPTBN1, SEMA4D, ADIRF, IRAK2, C1orf159, TP53I13, ISG20, RREB1, ZNF462, DLGAP1, HUNK, PLEKHM2, TMEM171, CRTC1, CASZ1, RHEB, HEXIM2, ARHGEF3, PROSER2, DOK7, MARVELD3, LBR, ARHGEF10, ATP1A1, CHST13, KCNK5, CSNK1D, POU2AF1, DIP2C, PTGER4, BAG5, SLCO4A1, SLC12A7, FRMD1, PRDM16, CMBL, HCST, NCS1, RRAGD, GLI3, PARP4, CYFIP2, PRSS23, PSEN1, TACC3, MSRB1, DNAJC22, ARHGEF19, PRAG1, LFNG, C1QTNF1, ALG6, ST14, PTPRD, TNFRSF10B, FLVCR2, GATM, RIPOR3, TPRKB, SSBP4, UBE2H, UNG, TNFRSF11B, CHLSN, ITPR1, RHPN2, CPEB3, CX3CL1, RGS9, ZNF395, TSKU, EDN2, SEMA5A, ALOX5, GADD45G, DSC2, MTSS2, GHRHR, GSE1, SLC7A9, JAZF1, TGFB2, MAN1C1, RAB11FIP1, ITGB8, KCNJ1, STOX2, LAMA1, SIPA1L3, SUSD3, COMT, COL27A1, TTBK1, PDZK1, SLC43A1, EXOC3L4, ARHGAP45, IHH, VXN, ZNF286A, HOXA10, DSCAML1, SLC38A10, CFAP90, AHCYL1, DIXDC1, FAM110B, NT5DC3, BCAR1, SH3BP4, MTARC1, FOXP4, TXNIP, AKR1C3, GDF7, TMPRSS2, NFIX, IFFO2, TSPAN18, IKZF3, G0S2, FLNB, PWWP2B, ANKRD55, EPHA2, SQOR, HOXB8, DEFB1, WIPF1, ALDH4A1, HOXD3, SMAD3, WNT5A, MTURN, MUC1, LNX1, GUCD1, PLAAT3, MCAM, PXDC1, PPARGC1A, FRMD3, YPEL2, NFX1, CNBD2, SLC6A6, KRT8, KCNIP1, MAFB, SACK1G, KLF6, MTSS1, ARHGEF40, ARSA, ZEB2, TJP1, PLAUR, OGDHL, STARD8, PLEKHG6, N4BP2L1, ATP11A, ABCB1, GPR160, PIK3C2B, PROM2, SLC25A48, RDH5, NHERF1, PRSS8, IFNAR2, SPX, CIMAP3, PLPP4, MYRIP, FTCD, ALDH3A1

Column: 41467_2022_34255_MOESM7_ESM.xlsx-PEC_PODO-gene
Caption: based on unsupervised clustering and gene activities of lineage markers (Fig. 2b–d, Supplementary Data **4**)  Supplementary Data 4
Genes (979): TEX44, GMEB2, ABHD4, KHK, RHOQ, CRYAB, MAMLD1, SERTAD1, RAD51B, SIGIRR, AK4, TMEM95, KIFC3, KLF7, TBC1D14, FOXJ1, KHNYN, THAP8, BACH2, SLC43A2, RBP5, KCNJ3, ALCAM, MYO1B, LRRC37A3, DNMBP, SLC35B4, PTGER4, HLF, CD248, FER, GSTZ1, TMEM135, PACSIN2, PKHD1, ECT2, TTLL12, ZNF628, DUSP14, MROH1, SGK2, PTMA, PGAP6, IBA57, PANK1, WBP11, MYO10, TMCO4, RXRA, MEX3B, WFS1, PHF19, LAMA5, ATP10D, EGR1, AUTS2, RIC8A, VPS37B, DNAAF5, TXNRD1, SLC45A1, HOXB3, ARHGAP35, PKDCC, ARHGEF10, CTSH, PIM1, SARDH, LLGL2, RD3, ETS2, ZFYVE28, IQSEC3, BRI3, PBX1, SARAF, TYK2, NFATC2IP, TRAPPC9, BTBD19, TRABD, DNAJC22, HPCAL1, EHD4, RFX4, DENND4A, WT1, ARRDC4, ANXA2, ADAMTSL4, SERTAD2, PTPRF, S100A16, CCN2, WDR18, MYO7A, TNFAIP8, NFIX, PIK3IP1, AIF1L, CAPN12, CELSR3, NFIB, SYNPO, ELF3, RASAL3, KIAA1614, EFNB1, DYNLT1, ZGRF1, FNIP2, CNOT12, IL17RB, PARD6B, TMPRSS2, EVA1C, SLC35C1, POU3F3, NR4A2, GUCY1B1, TARS1, HOXD3, RPL37A, IGF1R, FOXP2, KRT8, BAZ1A, AASS, MGLL, PHC2, HRAS, ELOVL5, CORO7-PAM16, ALDH4A1, IGF2BP2, PEAK1, IRF2BPL, HOXC6, BCL2, ZNF558, RNLS, PMEPA1, TTC38, HIVEP2, SHISA3, APLF, DUS3L, SIM1, GPT, UBC, CCNL1, ST6GAL1, PAQR5, MNMIP1, CDC42BPA, IRAK2, RIMKLB, VDR, PARP10, DLGAP1, PALLD, RAD23B, TSC22D3, SH3BP2, RERE, VXN, PRRG4, SLC26A2, TTLL5, TFCP2L1, EVA1A, PLEKHG6, FADS2, CCSER1, CMBL, PSMB9, ADRA1B, DIP2C, FAAP20, AKT3, JUN, TEAD4, PSMA6, FREM2, EHBP1L1, STK40, C1QTNF6, HM13, FARP1, ZNF471, WNT5A, CRIP2, SLC20A2, EPHA2, YBX3, FRMD1, CXADR, RDH10, DEPTOR, AHNAK, BCAR3, HSPB7, AQP3, GSE1, CXCL14, ATF3, ITGA3, DPY19L3, TMEM86A, ZYX, DNM2, PSAP, FOXO6, SNX5, LRRC8D, NUP153, HOXA1, IFT27, NOTCH4, ZNF34, OGDHL, IP6K3, EPHA7, KCTD2, TCF7L1, VAC14, PROM2, MTURN, ARID5B, COL18A1, HNF1A, VWA1, TANC1, P3H2, DLC1, UNC5CL, ATP6V0A1, TENM3, TSLIG3A, BAIAP2, B4GALNT4, LDHD, RRAGD, PCDH1, CTBP2, PWWP2B, EIF3D, KLF6, KCNC3, PLOD2, PDXK, TBCC, CDH2, LFNG, RUSC2, GPRC5C, GAS1, BAMBI, CCDC9B, VCAN, TMT1A, TMEM131L, ST3GAL4, RAB11FIP3, ABTB3, MTARC1, POLI, CCDC85C, PRKAG2, HDAC7, ZNF703, ATE1, FBXL19, LNX1, GGT1, TGFBR3, MIOX, HNRNPUL1, OCA2, MPPED2, MRPS23, DMWD, EEIG1, NCS1, SSPN, TMEM205, SAMD11, SELENBP1, CEBPB, N4BP2L1, KL, DCUN1D2, CD9, SH2B3, ARNT, PPP1R15A, EIF6, PRMT5, RREB1, MAPKAPK2, DRAP1, PGCKA1, NEK6, NEDD9, AOPEP, RABIF, COPZ2, MYC, BRF1, SLC6A12, RNF216, DCUN1D4, DDB2, RAB2A, TRAPPC3, RELB, SOCS3, LTBP4, TET3, FAT1, AHNAK2, IMPDH1, EZR, CREB3, TNFRSF12A, SETD7, WBP1L, ARHGEF40, ESRP1, HSPA12A, TMEM213, HPN, LARGE1, DST, PLK3, PLEKHA6, CDON, ZNF335, BHLHE41, TBC1D10A, ZBTB16, PNP, SPAG4, ATOH8, SLC43A1, HIP1R, GNAS, KCNIP3, LDLR, TUB, MMP15, HOXD8, RAB20, TULP1, PLEC, TNS2, TGFA, JUND, LRFN3, ACAT1, NCBP1, NBEAL1, ESRRG, LTAP1, PPARGC1A, FABP3, ALDH8A1, DAB2IP, WDR6, INAVA, FOSL2, RUNX1, SSBP3, TRPM3, NCOR2, CHCHD10, STARD4, STRN3, GNB1L, MT1G, ABCB8, NR4A1, SOX13, PLCD3, NPR1, RAPGEF3, UBE2S, MYADM, SNX10, ZBTB35, EGFLAM, SLCO4A1, COMT, SNX29, DUSP8, GALNT9, SPARC, CYS1, MAMSTR, LRRFIP1, MECOM, PRR36, LDHB, STXBP1, PHLDB1, UTRN, EDEM3, TRABD2B, COQ7, SLIT2, SLC45A3, LY6G5C, STX10, MAP7, EIF1, AP2A2, HSPB8, DDX49, EIF2AK3, TJP1, GRK5, PGAP3, C1QTNF1, RBPMS, ZNF341, AHCY, PYCR3, ANPEP, LYPD3, MRPL55, CTNNAL1, IFT20, ZNF10, ABCA7, TOM1L1, AGBL4, DERL3, FCHSD2, FRMD6, ZNF423, TEAD3, ATP1A1, C4orf51, CHST3, DUSP16, SMTN, CHD3, ARF3, GRINA, SPAAR, BCL3, PTGER3, SACS, ABLIM2, ZEB1, SLC8B1, FOXD2, CCNE1, MFAP3L, BCL9L, FUT6, TEX35, MEIS1, UQCRHL, SLCO4C1, IRF1, SSBP2, STARD8, CD81, SIPA1L2, WNK1, BICDL1, TMEM256, AP4M1, ERLIN2, TSPAN1, PTPN14, INTS3, RNF10, PCIF1, PCK1, TSKU, PFKL, ZIM2, TOR2A, PHLDB2, TP53RK, GPD1, TAGLN2, DSP, MLXIP, NFKB2, STAT5A, ZMIZ1, TBC1D16, GTF2IRD1, ATP6V0D1, HES7, VWA7, LRRC75B, PKM, ENY2, PNKD, SPC24, PRDM16, FOXK1, FXYD6-FXYD2, GNG7, MTSS2, RAI14, CNGA4, PRKAB1, ESYT1, H3-3B, ECE1, PXN, TGIF2, CTSL, NIBAN2, CYP8B1, FLNA, GNE, NECTIN2, ACSL1, PRICKLE1, PXDC1, SLC16A13, CAMSAP3, ETNK2, HS1BP3, HOOK2, QTMAN, ZFP36, RPL3, PDK2, PRR15L, SYS1, PPP1R11, ATP5F1E, CGNL1, ATP1B1, SIX2, SLC5A10, ESPN, RRBP1, PIEZO1, DSEL, VGLL4, PATZ1, SRRM1, DERL2, INTS6L, DNAH9, TMEM63A, ZC3H3, HS3ST1, ANKRD13B, FHOD3, PRDX6, SDC1, B3GLCT, GCNT2, SLC26A1, AFMID, SPIDR, KCTD12, RBM47, NFIA, VIM, ST3GAL1, RBM6, DNAJB2, PRXL2A, ABCC6, TBL2, POLR2L, LMX1B, NUDT4, SMAD6, TTYH3, DUSP5, TP53I3, PTPRJ, TIMM44, F11R, BOK, PGM1, ITGB8, DUSP1, POLR1A, JAK1, KMT2A, LMNA, PCYT2, MED29, PDGFRB, PALS1, CLIC4, ACSS1, LRIF1, TNS1, TNFAIP2, NNT, PDLIM5, BNIP3L, G0S2, ZNRF2, TOMM40L, FRMD4A, ARPC1B, NEDD4L, TCEA3, AGPAT2, CLTA, IMPA2, CAST, PSMD8, TACC2, TMEM72, EPHB4, ALDH1L1, ERRFI1, KCNQ1, POU2AF3, CGN, DNAI4, RAB11FIP5, SH2D3A, FGFR3, ELL, NR4A3, GRHPR, IQCJ-SCHIP1, GMDS, CHKB, SDC2, DDAH1, AFF1, SCARB1, SLC19A1, GPT2, RGS3, SCTR, ASB6, ZNF462, PGPEP1, RPA3, CPEB3, FRMD3, SPTB, COL4A3, PPP2CB, SERTAD3, EIF4G3, FUBP1, IDH2, MRTFA, GDF15, ZNF503, SMIM24, PTER, TPM1, GADD45A, ANKRD12, MAN1C1, MB21D2, HES4, DNLZ, PALM3, BMP2, CBX7, TIMM22, SLC3A1, CDH16, MRGPRF, MYO1C, ARL13B, RILP, PRR15, RRM2B, SLC47A1, PLTP, IL6R, ZBTB7C, SEMA5A, DEFB1, SQLE, PLEKHA7, PSMD3, DDIT4, KLF10, SCO2, MYL9, PDLIM7, TIMP3, GSN, GCLC, ACVR1, RHOBTB3, CYP1B1, GAL3ST1, CLDN4, HGD, NSMF, LENG8, SPTBN1, CLMN, CHFR, BCR, MTUS1, LRP5, DNAJC21, CYFIP2, SLC16A12, GPSM3, C2CD4D, HOXB8, FGFR2, VMP1, KCNJ1, PDZRN3, RHOB, NFKBIE, TUFM, ITGB3, CRYL1, ZEB2, CTTNBP2NL, FYN, EMX2, FMNL3, ARHGAP28, HOMER1, LBH, NPC1, TEX13C, SFMBT2, ZNF395, ST14, DAXX, PI4KA, DRAM1, RNF213, RRAS, ITGA6, CDKL1, NUAK2, SAXO4, CD63, TRHDE, AGPAT3, ARAP1, PAX8, ST6GALNAC6, SLC25A22, DOK7, DCAF1, SLC39A4, IHH, IL1R1, CRPPA, CMIP, RORC, HIP1, CLUH, CDS2, CLCNKB, TSPAN9, FOXC1, LHX1, MAGI1, USP47, WDR1, MYH9, TNIK, UBFD1, THBS1, SMAD3, ZNF189, ATF1, PAFAH1B2, ACTR1B, ALDH3B1, COL14A1, TMEM219, PLA2G15, NOTCH1, KCTD7, CTDSPL, KCNK5, NDRG1, INSIG1, HMGCS1, RECQL4, TIGD3, KCNK17, PTH1R, RBFOX2, SPINT1, NEMP1, SLC2A11, ADCY5, CDC42EP1, PRDX2, SLC2A1, SLC1A1, SAMD5, TMEM263, FOXA3, FSCN1, PER1, MAOA, PDLIM2, USP2, SQOR, FKBP5, JARID2, SUSD1, MAL, BIN1, ARTN, DAPK3, PEPD, RARA, RIPOR1, STARD10, GALNT14, PLEKHA1, RSPH3, MYOF, ERGIC1, PXYLP1, ZSWIM4, MATN1, TLE4, MAGI2, NPC2, JUP, RPS19BP1, FGFR1, NR2F6, SEPTIN9, PLEKHM2, AP5B1, EPN2, EPB41L3, TMEM37, KIRREL1, TGFBR2, IGFBP4, ABCA1, DENND3, LIF, HBEGF, MFHAS1, MAML3, SMTNL2, ITPKB, DSTN, CERS5, UNC5C, ACAT2, IER5, RGL2, CCM2, TMEM51, OVOL1, SLC39A14, AHDC1, SLC45A4, ERBB3, CSNK1G2, KLF4, UGCG, PPARA, APRT, EFHC1, PTOV1, ADK, ROCK1, TTBK1, GUCD1, CCND2, ASAP2, CTSD, DDR1, PLEKHG3, IRGQ, CREB1, DMTN, ZFP36L1, RHEB, GPSM1, MYO19, ANKRD2, SLC50A1, CACNA1H, TTC7B, PACSIN3, RNF152, ZNF827, MAFK, ARHGAP8, ARHGEF10L, CNTD1, CA12, S100A10, ZNF496, MRPL38, FBXL22, SEPTIN10, CDK14, SLC47A2, RC3H1, EPB41L1, FOS, HS3ST3B1, PELO, BMP4, PTGES2, BAZ1B, ZBTB20, LIMCH1, EMX1, CSRP1, ATF6B, ELMO3, NEBL, ZNF648, ZNF516, SLC9A3, IQGAP1, HSPA9, SNAP25, ERBB4, PLAUR, ANKRD33B, HOXA10, KLF13, SZRD1, CHIC2, PRSS8, INF2, CTTNBP2, ZNF608, RIN2, COL4A2, ACVR2B, FAM131C, LCA5, RPL14, EMP3, ACACA, NFIC, ARHGEF17, LMTK3, HTRA2, MXD4, BCAR1, ACVR1B, S100A2, THRAP3, CCDC110, AKAP11, SLC25A10, CELSR2, RIOK3, FAM222A, HIPK2, EFNB2, TOM1L2, RAI1, ZNF846, NAV2, MDC1, SSBP4, WDR74, VEZT, HNF1B

Column: 41467_2022_34255_MOESM7_ESM.xlsx-TAL-gene
Caption: based on unsupervised clustering and gene activities of lineage markers (Fig. 2b–d, Supplementary Data **4**)  Supplementary Data 4
Genes (943): SH3BP2, RASSF4, ABTB3, GPT2, SLC7A8, ERRFI1, WEE1, PPARGC1A, LGR4, INKA2, SMAD3, SOX13, PPIF, PCDH9, TRIM2, QDPR, HDAC7, NOS1AP, PLCXD2, SLC12A7, AQP3, SKIL, OCLN, HIPK2, ALDH1B1, PGAP6, EGFLAM, TEX44, LNX1, TAF4B, LTBP2, MFHAS1, EPB41L1, FA2H, PALM, DRC4, SLC44A3, KHK, TLE3, PPP1R1A, HSPA2, TTYH3, IFT81, SLC6A6, MYCBPAP, SCRN2, POR, ODAD3, SLC29A2, ERGIC1, PKNOX2, CDH1, PLEKHA6, ZFPM1, SCAMP4, FGFR3, SACK1B, POLR1A, ARHGEF10, ADD1, NPLOC4, PTPRJ, SPRY4, RNF113B, CCDC88C, CGN, PLA2G6, NECTIN1, TCF7L1, SPAG4, SLC38A1, SIX4, DHRSX, MTURN, CA12, CLDN19, ETS1, POLDIP2, SAPCD2, AQP7, DGKZ, STOM, TREH, SLC34A1, EIF1, WNT5B, ANK3, PHC2, TP53I13, HOXB8, MT1G, PLSCR2, LRRC75B, CLIC4, ENC1, NT5DC3, TNIP2, EPHX1, CRYAB, SOX12, GPT, CES2, OGDHL, STUM, KCNC4, RALGPS1, ARHGAP24, MICAL3, SEMA6A, SQOR, MGLL, SH2D6, PDE9A, MAPK4, SHROOM3, TP53I3, IL6R, TCOF1, PHYH, SLC16A5, SCNN1A, SHANK3, DRAM1, SNAPC2, DEPTOR, LMTK3, SGK1, CDK20, GABARAPL1, IFIT3, SLC6A13, MAL, IL17RB, RABIF, MXRA7, COBL, NIT1, GUCY1A1, RREB1, C1orf167, GP2, SNX10, MAMSTR, WLS, ERBB4, ELL, PCDH1, NTN3, GSE1, ANKRD9, NEK6, NCOR2, EPHB3, PXN, ANPEP, DTX4, SMARCD3, MYOM3, TSPAN9, KBTBD11, TRIM46, MB21D2, LHX1, MTMR12, DBH, EPS15L1, CD180, S100A10, KCNN3, NRSN2, NRG1, CYFIP2, CMIP, TPCN2, PDZK1, SBF2, SLC9A3, MAL2, SLC25A10, SIAH3, SP1, PDZD7, ADCY5, CRIM1, PKDCC, TMPRSS2, MUC1, TRMT61A, FUT6, NR2F1, TRABD, RRP1, CFAP74, MYO7A, TGFBI, PRR15, ELFN2, CLMN, TSC2, TMEM94, KRT7, IGFBP4, SIM2, TMEM72, NXNL2, EXTL1, DDC, GRID1, SH3TC1, BAX, PCK1, ITGB8, ABHD14A-ACY1, SLC19A1, RRAGD, SETD7, NFE2L2, KCNJ10, ODC1, DUSP8, CDC42EP2, TFEB, MT1F, PLPP5, EMX1, C10orf67, TPM1, IQSEC3, TMEM120A, TUBB2B, PRXL2A, FAM20C, SEMA6C, PNPLA3, PDK4, SLC27A1, CAPN2, NSMF, TMEM9, ACSS1, AHDC1, OSBPL3, NNT, EHF, SLC25A42, SLC6A19, SLC39A4, ST3GAL4, PIM1, UNG, PRKAG2, HOXD10, MPPED2, STBD1, CXADR, KCNK17, ARNT2, SLC43A1, GTF2IRD1, MXD4, ZNF521, CLCNKB, ANKRD46, SLC22A11, BICDL1, PHLDA1, MAFG, SLC26A2, ASPNAT, ARHGAP27, FLVCR2, SYT7, GAD1, ACSF2, PPM1H, CD81, RORA, ATP8B1, GMDS, PFKFB3, PGPEP1, NHERF1, PDZK1IP1, ABLIM1, SCTR, RAB11FIP5, PEPD, FAM167A, PPM1L, FTCD, TFCP2L1, MADD, LENG8, CDH16, FXYD6-FXYD2, TFAP2B, PRR15L, ESAM, CRIP2, TACC3, ANKRD2, PALM3, CD24, CD9, MNMIP1, IMMP2L, RIDA, PPARGC1B, FAM184A, MSRB1, CDC34, TBX2, TBC1D30, LCN12, CNP, SLCO4A1, GCGR, XXYLT1, TLE1, RNF114, LYPD6, FRMD3, HPD, SLC66A2, SPC24, AOPEP, ETNK2, HOXB2, TMEM51, MLXIPL, NET1, PKP2, ELOVL6, TENM4, ZFP36L1, PLEKHG3, CSRNP1, HRG, SLC60A1, CDK18, EVA1A, IP6K3, CYP8B1, NFATC4, WNK4, AHCYL1, LTBR, LLGL2, DUS3L, ZNF557, ST3GAL1, AHCY, FGFR2, PLXND1, SCIN, HOXC10, AGAP1, SGPP2, PSAP, LMX1B, CD37, CTSD, LIPA, BNIP3L, JAG1, MARVELD3, NHSL3, SORBS3, STAT5A, F12, DNAJC11, NDRG2, SALL1, SLC22A23, COG8, ESRP1, MAD1L1, OSBPL6, IDO2, LAPTM4B, PLCB1, CYS1, RAPGEF3, CFDP1, TRIM29, TNIP1, TOX, TMEM131L, MAP3K6, CCSER1, SUSD4, EPB41L3, EML2, CLN8, SEMA6D, POU6F1, SLC2A9, BMP4, ALDH4A1, CARD10, C5orf15, PALM2AKAP2, UGT8, SLC39A14, DEFB1, HS1BP3, SNX5, KITLG, SLC24A5, TMSB10, ACOX2, SYT13, PAQR5, STPG4, LDB1, ATP6V1B1, C9orf50, OTUB1, TACSTD2, SLC3A1, SLC26A9, SPATA13, KCNIP3, KLF13, CACNA2D3, NR4A1, ARK2C, GNB2, RNF150, DSTN, TNIK, LRRC37A3, TXNIP, STK11IP, TMEM213, C3orf52, ASAP2, STPG2, BAIAP2L1, SGK2, MIOX, PLXNB2, ECE1, USH1C, HOXD8, RIPOR3, SHARPIN, TAF8, TRIOBP, SZT2, KCTD15, SEC14L1, CROCC, TK2, RXRA, CDK10, CES3, NEURL1B, GNA13, PROM2, PRICKLE1, BSND, TTBK1, ARHGAP6, DST, KCTD1, ALDH3B1, TBC1D10A, DHX15, NAV2, HSF1, EPB41L4B, GLIS1, POU3F3, UQCRHL, PNKD, BCL3, ATXN7L1, MECOM, MITF, CLEC11A, CXCL12, RETREG1, SSBP3, ARHGAP28, BDKRB2, BCAT2, TMEM171, MYCN, UNC5CL, RHPN2, GMPR, SLC16A9, POLN, ARHGEF38, CKB, AFF1, SPNS3, ULK1, BIN1, NUDT4, TRPV4, SLC7A5, TEF, NR0B2, RUNDC3B, SDC1, PRMT2IP, NUAK1, SYT8, KIAA1671, PTGR1, CSF1, IQSEC1, HEXIM2, GOLM1, HYCC1, BCL11B, ZNF503, TRABD2B, FOXC1, CNTD1, NFIX, PLEKHG6, ADRA1B, NKAIN1, DENND5B, EMILIN1, PLIN2, RNF216, RNF10, PTPRF, HOXC6, S100A2, CHD9, BCAR1, SCAMP2, GSAP, CEP170B, PRKD1, SLC16A13, RANBP3L, GLI4, FRMD8, SHISA3, FAHD1, APOE, HOOK2, SLC43A2, WDR1, CGNL1, PDLIM2, PPFIA3, MACROD1, PITPNM2, SLC28A1, URGCP-MRPS24, CRTC1, EFHD1, STK39, HOXD3, CUEDC1, CDH2, ACSL1, SPMIP3, PRDM16, IER2, PFKP, MME, FZD8, ALDOB, ATP1A1, PLA2G4F, PPP1R16B, HOXA3, TRAPPC12, ENTPD2, AGXT2, SLC29A1, CERKL, PKM, ABCC4, COL4A3, LMO7, CDK19, SLC26A11, METTL1, SAXO4, HOMER1, KCNQ1, COL18A1, MSI2, TNFRSF1A, PAX8, CDC42EP4, C2CD4D, SLC67A1, LPAR5, PDP2, CD99, CFAP221, MRGPRF, MRPL28, ESRRG, CASZ1, CYB5A, HNRNPF, ESPN, GNAS, KCTD2, DAB2IP, KCNJ1, SGIP1, NRP1, EPHB2, PHF21B, EPHX2, ACOT11, PDXK, SETBP1, COMT, BAIAP2, SLC45A3, CAMK2N1, DOT1L, A4GALT, GCNT4, PGAP3, KCNC3, EFNA1, TRPM3, S100A6, ABCC5, CCDC12, GNAI1, GADD45A, PIAS2, RAP1GAP, MYLK, PHGDH, SPIDR, GHRHR, HK1, L3MBTL4, WAPL, HAAO, IHH, HOXD9, MAP2K3, CLINT1, ALPL, SLC8B1, CD59, FAM131C, SSBP4, GCNT2, GPR137B, ITGB5, DOK4, ARHGAP10, GLTPD2, TNS3, SLC6A12, MAN1C1, TBC1D14, DNAJB12, ZNF775, GRID2IP, NRARP, CLDN14, GALNT18, TFRC, BCL2, NFATC3, GRHL2, RAB11FIP3, MRAS, SDHB, ADGRV1, P3H2, FLNA, EFNA5, TMEM63A, ENTPD6, CLHC1, MYH9, IQCJ-SCHIP1, ZMIZ1, ARHGEF10L, ADSS1, SULT1C2, CLDN3, IRS1, EFR3B, MTSS2, FGFR4, EPHB4, IQGAP2, PCSK5, ASS1, GRHPR, EPHA7, DNASE1, AGPAT3, KDM4B, SLC51B, GALNT9, MTHFD1L, SMUG1, DCPS, STARD8, KL, TMEM143, NFIA, PTGER4, SUSD3, POU2AF3, SLC9A1, DGKE, ITGA2, FZD5, TGFBR3, RPL3, RHOB, C1orf116, INF2, BMP6, CLYBL, ACADL, ARHGEF19, RBPMS, ELMO3, ZFAT, CMTM4, AKAP13, SLC16A7, TTC7A, HIVEP3, TYK2, ABCA2, TMEM115, SLC16A12, SDK1, DDR1, ARHGAP8, PARD3, TET3, NME7, ZNF362, ITGA3, PXDC1, SIM1, TSKU, ITPKB, KRT80, ACACA, GPD1, SEPTIN9, ADCK2, PREPL, IQCE, SNN, PIEZO1, CFLAR, NIBAN2, SLC1A5, SLC45A4, RNF24, UST, RAD17, ATP2C1, KCNK5, MCFD2, IGF2BP2, NEGR1, PATZ1, ZEB2, CA10, SPTBN1, KRT17, ACKR3, PTGER3, ACBD4, PCK2, ABHD17C, NAGS, PLEKHH2, MYBBP1A, TENT5B, GLI3, CAPZB, SLC26A6, PWWP2B, FHDC1, KSR1, HMOX2, MGAT5, MYO10, DNAJC22, IER3, AIF1L, AKR1A1, NFKBIA, ANKRD18A, TP53RK, CADM1, GCHFR, PLOD3, REEP3, HSPB7, PLXNB1, GRAMD2A, LDLR, P4HA2, NEDD4L, CTSB, NAT9, TBC1D9, RASSF10, TNS1, FRMD4A, PRKAB1, DZIP1, TRNP1, CCDC148, CXCR4, CCDC146, PAPLN, BUB1B-PAK6, ZNF682, IGFBP7, PIBF1, GUCD1, CTSH, HNF4A, PBX3, LBH, CPEB3, TOP6BL, SYNGR3, GGT1, RAD51B, FAH, SCD5, SMIM24, ATP1B1, SUN2, HOXB3, DAB2, PLA2G15, STK32B, LSM3, ADAMTS9, SARDH, PNRC1, CYP1B1, VDR, MFSD12, GTPBP1, DERL3, RABEP2, KIAA1549, CTIF, PIK3R1, ESRRB, WDR18, FAM222A, NTRK2, NANOS1, FLNB, BACE2, B4GALT1, ADAMTS17, SLC25A4, RIN2, SOX9, AQP11, FAM234B, MTCL2, ZNF763, TBC1D24, CTTN, PYGB, GPRC5C, MAF, NCS1, ADAMTS15, ACO1, SLC47A1, EPAS1, AMFR, SIGIRR, FREM2, ERBB3, OLIG1, SEMA3F, CLIC1, D2HGDH, GSTP1, SH3BP4, FGF9, TAGLN2, RARA, ARSB, KIAA1614, TRIM31, RUSF1, RAI1, AK4, SLC37A4, RNF186, STARD10, MAFB, SHMT1, IDH2, ASB6, HSPA12A, RHOBTB3, NEBL, PROSER2, TDP2, EIF6, RAPGEF1, POP5, PDLIM4, SAMD5, SLC47A2, IMPA2, SEMA4B, AK3, LRP2, ENOX1, SLC27A2, CLDN4, RBM38, ZNF467, OGDH, LRATD1, RSAD1, GSR, PRSS8, AFMID, TTC39A

Column: 41467_2022_34255_MOESM7_ESM.xlsx-DCT-gene
Caption: based on unsupervised clustering and gene activities of lineage markers (Fig. 2b–d, Supplementary Data **4**)  Supplementary Data 4
Genes (837): GATAD2A, PLSCR2, BIN1, GCHFR, GCGR, HSPG2, CDH16, SLC29A3, TFEB, KITLG, GPR39, RUSC2, DTX4, BCR, KCNN2, SH3BP4, SIGIRR, CXCL14, UNC5C, PWWP2B, PREPL, CD9, AGPAT3, SNX10, RAB11FIP5, CACNB3, METRNL, ACOT11, CTSD, RND3, SLC16A13, GATA3, ANKRD9, CDH2, TENT5B, ABTB3, SEMA6C, SLC22A13, ZNF165, PRSS23, SLC9A3, CXCR5, ADGRV1, LMTK3, SMIM24, LRP5, RBP5, KBTBD11, SPNS3, IRF6, SLC34A1, IDH2, MSI2, METTL1, DCBLD1, CA12, CD37, SPATA13, KCNN3, MECOM, OCLN, PEPD, HOXD11, KCNJ1, ME3, NAV2, IRX5, TSPAN1, SCN7A, GPT2, KCNJ2, SLC22A23, PDXK, CACNB4, KREMEN1, VAC14, RNF113B, NECTIN1, RRAD, SUSD4, CHFR, MMP15, RARA, SAPCD2, PGAP3, SPNS2, NME7, FOXC1, CLIC1, SLC9A5, TPCN1, ERRFI1, ECE1, SNX5, RPL3, CDK10, CACHD1, CLEC16A, ADSS1, CYP8B1, BCL2L1, CTIF, EMILIN1, RGS3, KCNJ16, EPHB4, AMPD3, KCNIP3, C1orf116, LRP2, RASSF10, RAP1GAP2, GEM, BMP4, DUSP8, ANXA11, HSPA12A, CCDC28B, GPRIN3, HIVEP3, TMEM52B, DENND2A, FAHD1, GRAMD4, PERM1, TOMM70, NFKBIA, NHLRC4, TSKU, DNASE1, ABHD17C, KSR1, COL4A3, TMEM63A, ACSF2, LPCAT1, IPCEF1, PIP5K1B, BAMBI, CPEB4, PLCXD2, TYK2, FAM131C, EFNA1, FGF9, TGFBR3, SLC45A4, UST, UQCRHL, CDK6, MYCL, AUTS2, ESPN, SLC6A6, PNRC1, STK39, HOXD10, FAM107B, IQSEC3, NR4A2, EIF4G1, CGN, CD24, SALL3, GRINA, ERGIC1, RUNDC3B, MYH9, ID4, IGFBP7, RNF24, PSEN2, NANOS1, CCDC148, EXPH5, EPB41L4B, PTPRM, RAI1, IL6R, DNAH9, BOK, VOPP1, CDH1, STAT5A, LRRFIP1, SERINC2, RABIF, PALM2AKAP2, PALM, KSR2, ARFGEF2, ATP2B4, PGAM2, MRGPRF, TOLLIP, DIPK2A, OSBPL3, NNT, SLC12A7, MFSD12, GLI4, NISCH, ETNK2, SLC16A3, KLF13, LHX1, RALYL, POU3F3, IL17RD, MIOX, DGKE, GMDS, AMFR, MUC1, PLEKHG3, ACO1, FGFR1, RXRA, PIK3R1, PSMG4, HOXD8, BAX, FOXP2, WNK4, NR0B2, LMNA, SLC60A1, UNC5CL, LITAF, MSRB1, SLC47A1, SIK2, OBSCN, CITED4, OTUB1, FHDC1, SLC24A3, CADM1, BICDL1, PAQR7, SPTBN1, SUSD1, MYO10, GALNT9, TUBB2B, KLF15, HOXD1, FZD5, SEPTIN9, CLEC11A, UPP2, ITGB5, SLC38A1, SPIDR, TTBK1, SLC9A1, TANC1, SLCO4A1, MAPK4, CYFIP2, NT5DC4, PLXND1, SPPL2A, SCRN2, ESRP1, SORL1, ZDHHC14, PLCL1, MYOF, NXNL2, GLIS1, TBC1D24, BAIAP2L1, GLIS3, HSPB1, BACE2, EPHA7, ADAMTS1, MAMLD1, LIMCH1, SZT2, TCF24, SACK1B, USP24, AHNAK, EGFLAM, RFWD3, SIAH3, DNER, LLGL2, ERBB4, KCNC4, CYS1, SIX4, CASZ1, NFYC, ACADVL, SMTN, AK3, CRYL1, GRHL2, TBC1D9, HOXC10, FAM167A, POU5F1, KCTD1, DAB2IP, SLC67A1, KCNQ1, STUM, MARCKS, HOXB3, DGKZ, NOS1AP, INKA2, TMEM9, MYO7A, ITGA2, IGFBP4, RNF10, CNKSR3, PRMT6, AOPEP, PDLIM4, PRR15, DNAJC11, MRPS2, OLR1, SMUG1, CDK8, PCGF5, ZFP36, UXS1, ZNRF2, KIAA1217, SFMBT2, OGDHL, STPG2, SYNE1, PRR36, ZNF503, TLE3, FREM2, EPHA4, GSE1, CXADR, MYCN, TINCR, PLEKHG6, PALM3, ST14, OPTC, RNF216, RMI2, HOXA10, NR3C1, MAFG, SERTAD4, ZFP36L1, BNIP3L, AGK, RAPGEF3, DNAJC22, POGLUT3, TAF4B, PAQR5, MAML2, TEX44, IQSEC1, ACTR3C, OLIG1, SYT13, MGLL, ALDH3B1, TP53RK, GGT1, SLC25A42, RCOR2, ASS1, TMPRSS2, SP1, PITPNM2, SUSD3, CTDSPL, C4orf36, VDR, IGFBP3, CLIC4, BAG3, SLC22A11, TMEM72, DKKL1, EPHB1, SLC47A2, PEMT, FTH1, SARDH, MRPL58, NUAK2, LMX1B, EIF6, SVIL, TSC22D3, ASPNAT, CLMN, HOXB8, SFRP1, FHOD3, TCF7L1, HOXD9, UBALD1, HOXC6, POLN, CACNA2D3, SH3BP2, SLC4A4, SIM1, ST6GAL1, CLCNKB, LIPG, LMO4, DUS3L, SNN, ESRRB, ARHGAP8, IFI30, GNG7, CNTD1, SLC8B1, TBL1XR1, KLHL3, ZEB2, SEMA4C, TXNIP, EPHB2, PFKP, XXYLT1, CCDC12, MAL, FRMD3, PDZK1IP1, DEFB1, SYNGR3, LRBA, C2CD4D, ARHGDIA, KCTD15, GNA11, C1orf167, ERMP1, IL1R1, FABP3, PLEKHA6, GSAP, DAB2, LINGO2, GPT, C3orf52, PCK1, GPRIN2, COBL, ZNF775, DST, EFNA5, RASSF4, GLYATL1, HOXD3, FAM110C, CARS1, ACTN4, SLC19A1, OGDH, RAP1GAP, TMCC2, PTPRJ, RANBP3L, NR2F1, AQP11, HSPB7, UGT8, AHCYL1, NFIA, CHST3, BCAT2, ABCA2, BACH2, SEMA4A, BCAR3, ANKRD18A, PAX8, CROCC, TOX3, AQP3, CDK18, KCNC3, DYNC2I2, BCL2, HOXB2, KIRREL1, NSMF, FAM222A, S100A6, BEND3, PLCG2, CEP85, ATP8B1, GAL3ST1, THY1, FGD2, NEDD4L, GOLM1, FRMD4A, KCNJ10, RGS14, PPP1R1A, PCK2, ADAP1, POU2AF3, NCOR2, NCS1, NTN4, SEPTIN10, SEMA6D, RAB11FIP3, ABCA1, SH2D6, NCKAP5, PRKCE, TMEM94, MAP4K3, PYGB, AMOTL2, A4GALT, KIFC3, SAXO4, EPAS1, TK2, SSBP4, KCTD8, ITPR1, SOX13, LTBR, INF2, DLC1, RAB15, KCNK17, RBM38, SHISA3, EPHX1, PTPN3, ACBD4, TMCO4, TNFRSF1A, TFAP2A, ASB6, RNF150, SPECC1, SEMA4B, PCSK5, GAD1, TTYH3, HRG, BCL9, TDP2, ATP2C1, NDRG1, WDR1, SEMA3C, PLK2, SCTR, MTSS2, LEP, GDF7, GNAS, ADCK2, DENND3, TJP1, PDZRN3, ANKRD33B, ABCC5, PLA2G4F, TMEM213, PTGER3, TNFRSF19, BBOX1, ATP11A, NHERF1, FA2H, ARHGEF10, COQ10A, ARHGAP35, VWA1, GSDME, SPX, RHOBTB3, ZBTB16, LMO7, TRAPPC9, SESN2, TET3, MBOAT1, ABCA5, EPB41L1, GPD1, HOXA4, SLIT2, TACSTD2, GPRC5B, TNS3, ADAMTSL4, ALPK3, PRKAG2, PROM2, DTNBP1, ZMIZ1, ZNF385D, GCNT2, CD59, TSPAN9, HDHD5, NAT9, ITGA3, BSND, TFAP2B, PHF21B, AHCY, DBT, RORA, KCTD2, DOCK1, GRAMD1B, LYPD6, ADAMTS9, ADAMTS17, DACH1, BCL3, NIBAN2, LRRC75B, FAM234B, RERE, FOXQ1, LNX1, AAK1, TTLL9, ERBB2, HS3ST1, TTC7B, LGR4, GPRC5C, SLC43A1, ANK3, CA2, LIPA, TOP6BL, HSF1, SH2D3A, ARHGEF10L, AGBL4, PDGFC, ARHGEF3, ABCC6, CACNA1D, ATP6V1B1, PRDM16, ITGB8, IDO2, AGAP3, TBC1D14, EMX1, FGFR3, WNK1, UGT2B7, RDH10, LTBP2, MCCC1, DPP3, KIAA1614, TRPM3, GAS1, SYT7, SFXN5, TRIM2, SLC12A3, ADAMTS16, BARX2, CTSH, CTBP2, TOM1, NFE2L2, SLC16A12, AHDC1, PAPLN, MAL2, ELL2, CELSR1, MACROD1, BAIAP2, KHK, TOX, ITPKB, PROX1, RETREG1, UBR4, NR2F2, SHROOM3, ACACA, SLC2A9, ARNT2, STARD10, CAMSAP3, SLCO4C1, ATP1B1, SLC16A9, KDM4B, AK4, SUN2, PDP2, GTF2IRD1, EGFR, FLNB, C5AR1, MYO1B, NDRG2, C10orf67, CSRP1, TEF, GADD45G, PDGFB, SCARB1, SHMT1, TMEM127, TRIM71, SLC26A6, IQGAP2, NTN3, ENTPD6, SCIN, MFHAS1, BDKRB2, ASAP3, NFIB, BTG2, KL, TLR5, CLDN4, RNF186, CKMT2, TNS1, LACTB2, TIGD3, UTRN, SLC29A2, MCFD2, GSN, SERPINA5, UNC5B, PIEZO1, SDC1, DENND1B, ATP6V0D1, ADAMTS15, ANPEP, AKAP13, SLC37A4, TTC7A, KANK1, NHSL3, HOXA3, AIF1L, ACSS1, RREB1, CTSB, CLHC1, SHH, INPP5J, USP43, SLC1A7, SGPP2, POLR1A, CUEDC1, MT1G, IP6K3, TFCP2L1, SNAPC2, HLF, ZNF467, LRP8, PHLDA1, LRMDA, GABRP, FBRSL1, DYM, NEURL1B, ST3GAL1, ICA1, FXYD6-FXYD2, CMTM8, C5orf47, MYCBPAP, PGAP6, URGCP-MRPS24, WDR18, GPR137B, AGRN, CRYAB, CGNL1, SLC16A7, B4GALNT3, GUCD1, NUP93, NT5DC3, ESRRG, ATP1A1, MROH6, ABHD14A-ACY1, BUB1B-PAK6, TMEM120A, FAM20C, ABLIM1, PAIP1, SLC35F2, WAPL, APOE, CABLES1, MITF, SCNN1A, KCNK5, CCN2, CA10, HK1, CARD10, ENTPD2, HIPK2, FKBP5, ADCY5, HS1BP3, STPG4
